Source: Rummagene, which extracts columns of genes from supplementary tables. Genes are given as human symbols even where the study used another organism, and not in the table's order.

Genes (130): ACAA1 ACR ADAM30 AICDA AJUBA ARL6 ARL8B ASH1L ASNS ATP10A ATP11C ATP12A ATP2C1 ATP6V1B2 ATP9B BMP2K BMP4 BTK CACNG6 CAMK2A CAMK2G CASC3 CAVIN3 CCL20 CCNA2 CCNB2 CHRNA10 CLIC6 CNGA4 COL3A1 CREB3L1 DDX59 DGKI DNMT3B DNTTIP1 DPYSL3 DRC11L DROSHA DRP2 DYRK1B EFEMP2 EHD3 ELF3 ELF4 ENO1 ERN2 ETNK2 ETV1 FCHSD2 FOXB1 FOXC1 FOXE3 FOXP4 GATA4 GATD1 GDE1 GFOD1 GGT5 GNAS GNB1 GNB5 GRB2 GREM1 GRID1 GRK3 GRM6 GRM7 HCN4 HIF1AN HSP90AB1 IKZF5 IL15 IL20 IL25 KCNA1 KCNE3 KCNH5 KCNH7 KCNK10 KCNV1 KDM1B KLF4 LIG1 MAPT MARK2 MAVS MED9 MEF2D MEIS1 MEIS2 MYO19 NR5A2 PARK7 PLCB1 PPIH PTPMT1 PTPRJ QTRT2 RFC4 RGP1 RNF14 RPS3 RTKN SACK1F SBF2 SCGB1A1 SH2B2 SLC24A3 SLC27A1 SLC8B1 SLC9C1 SLPI SNX20 SUMO3 TBC1D15 TIMM22 TPMT TRIB2 TRIM41 TRIM62 TRPS1 USP15 USP21 VAX2 VEGFB WNT3 WRN YAP1 ZCWPW1 ZDHHC12
Column: 12864_2024_10508_MOESM4_ESM.xlsx-Sheet1-Unnamed_139

Genes (129): ACAT1 ADAM33 AIF1L ARL8B ARL9 ARPC1A ASGR1 ASPA ASS1 ATP10B ATP12A ATP13A1 ATP2C2 ATP7A ATR BMP5 BMPR1A BUB1 CACHD1 CAMK2B CAMK4 CASKIN1 CBL CCL28 CCNB3 CCNO CHRNA5 CLIC1 CNGA1 COL4A3 CREB3L2 DDX23 DDX6 DGKK DOCK2 DPF1 DPYSL5 DSCAML1 DTNA DYRK2 EHD4 ELF4 ELF5 ELSPBP1 EOMES ETV2 FAM20B FAS FEN1 FER FOXB2 FOXD1 FOXF1 FOXQ1 GATA5 GDPD2 GFOD2 GGT7 GNAT3 GPN1 GPSM2 GRB7 GRID2 GRK4 GRPEL1 GSKIP GTF2F1 HACD4 HIP1R HVCN1 HYAL2 IL16 IL22 IL26 ITGB1BP2 KATNA1 KCNA10 KCNE4 KCNH6 KCNH8 KCNK12 KCNV2 KDM3A KLF5 LIG3 MARK4 MECP2 MEIS2 MEOX1 MID2 MIXL1 MYO1A NUMA1 PARP1 PLCB2 PPP3CA PTPN1 PTPRM RFC5 RHOBTB3 RNF141 RUSC2 SAXO1 SERPINA1 SH2B3 SH2D3A SIRT2 SLC24A4 SLC2A10 SLC9A1 SNIP1 SNX21 SYT11 TBC1D2 TCIRG1 TLR2 TRDMT1 TRIM37 TRIM55 TRIM63 USP22 VAX1 VSX2 WNT4 WRNIP1 YEATS4 ZCWPW2 ZDHHC13 ZFPM2
Column: 12864_2024_10508_MOESM4_ESM.xlsx-Sheet1-Unnamed_140

Genes (126): ACSM3 ADAMDEC1 AIFM1 ARL9 ARPC1B ARSB ASTL ASTN2 ATP10D ATP13A1 ATP13A3 ATP4A ATP7B ATRX BMP6 BMPR1B BUB1B CAD CALR CAMK2D CAMKK1 CASP2 CBX1 CCL4 CCNC CCNT1 CHRNA6 CNGA2 CNGA4 COLEC10 CREB3L3 DDX60 DGKZ DPF2 DSPP DST DTNB DUSP29 DYRK3 ELF5 ELK3 EPAS1 ETV3 FAM20C FBXO5 FERMT2 FGF10 FOXC1 FOXD2 FOXF2 FOXK2 GABPA GATA6 GDPD5 GLDC GNB1 GRIK1 GRIN2C GRK5 GSK3B GSPT1 GSS GUCA1B GZMM HOMER3 HPS1 IL17A IL24 IL33 ITGAV KATNAL1 KCMF1 KCNA2 KCNE5 KCNH7 KCNJ1 KCNK13 KDM3B LDB1 LTC4S MACROH2A1 MAP2K1 MAST1 MEN1 MEOX1 MESP1 MKKS MLIP MYO1B NUP35 PDCD11 PLCB3 PPP3R1 PTPN11 PTPRO RHOBTB3 RIC1 RNF144A SBDS SERPINA11 SGSM1 SH2D3C SHANK2 SIRT4 SLC24A5 SLC2A2 SLC9A2 SLC9D1 SNRNP35 SNX22 TANK TBC1D22A TM2D1 TRIM56 TRIM68 TRMT1 UBE2A USP33 VAX2 WNT5A XRCC2 YY1 ZBTB1 ZDHHC14 ZIC3 ZMYND11
Column: 12864_2024_10508_MOESM4_ESM.xlsx-Sheet1-Unnamed_141

Genes (126): ADAMTS4 AIFM2 ARPC3 ARSL ASAP1 ASTN2 ATAD2 ATF2 ATP11B ATP13A2 ATP13A3 ATP13A5 ATP6V1A ATP8A1 AURKB BMP7 BMPR2 CALML4 CAMK2G CAMKK2 CASP8 CBX5 CCL5 CCND1 CCNT2 CHRNA7 CLEC17A CNGA3 COMP CREB5 DDX23 DGUOK DHX15 DPF3 DSTN DTX1 DYRK4 E2F3 ELK3 ELL2 ENPP2 ERBB4 ETV4 FASTK FERMT2 FES FOXD1 FOXD3 FOXI1 GATA2 GCLC GCM1 GEN1 GLRX GPN1 GRIK2 GRIN3B GRK7 GSKIP GSPT2 GSTA4 HABP2 HBEGF HOXA3 HPS1 HPS4 IL17B IL25 IL34 ITPR1 KATNAL2 KCNA3 KCNF1 KCNH8 KCNJ11 KCNK15 KDM1B KDM6A LEF1 LRRC38 LRTM2 MAP3K12 MAST2 MESP1 MITF MLPH MLX MMS19 MOCS1 MYO1C NHERF1 OGT PIAS2 PLCB4 POPDC1 PPWD1 PTPN13 PTPRT RIMS1 RNF144B RUVBL1 SERPINA5 SH3BP4 SH3BP5 SKA1 SLC25A1 SLC2A3 SLC9A3 SNX24 SRBD1 ST3GAL1 TBC1D24 TCP1 TOMM20 TRIM58 TRIM72 TRMT10A UBE2B USP42 VSX2 WNT5B XRCC6 ZBTB16 ZDHHC15 ZMIZ1 ZMYND8
Column: 12864_2024_10508_MOESM4_ESM.xlsx-Sheet1-Unnamed_142

Genes (128): ADAMTS7 AIFM3 ARSG ASCC3 ASXL1 ATAD2B ATP11C ATP13A5 ATP1A1 ATP1A3 ATP6V1B1 ATP8B1 AVIL AXL BMP8A BMX CAMK1D CAMK4 CAMKMT CASQ1 CCBE1 CCNB1 CCND3 CDC37 CERS1 CHRNA9 CLEC18C CNGB1 CORT CREBBP DHX32 DKC1 DRAP1 DTX4 DUSP3 DYNC1I1 E2F4 EEF2K ELL2 EMX1 ENPP3 ERG ETV5 FER FGD2 FOXD2 FOXE1 FOXI2 FOXM1 GATA3 GCM2 GLRX3 GNS GRIK3 GRIN2C GSK3B GSPT1 GSTM3 GTPBP1 HGF HOXB1 HPS4 IDH3A IGFBP3 IL17D IL26 IL4 IQGAP2 ITPR2 KCNA4 KCNG1 KCNIP2 KCNJ1 KCNJ12 KCNK2 KDM2A KDM8 KIF12 LMO2 LRRC38 LRRC3C MACROH2A1 MAST3 MID1 MITF MIXL1 MLXIPL MPO MPP7 MTCP1 MTDH MYO1D NTHL1 OPA1 PITX1 PLCD4 PRLHR PTPN14 PTPRZ1 RIMS2 RNF149 SERPINA6 SIKE1 SKA2 SLC25A12 SLC35B2 SLC9A4 SMARCA2 SNAP29 SNX25 SOS2 SRRM4 ST3GAL3 TBC1D25 TMBIM6 TOMM20L TRIM62 TRIML1 TRMT10B UBE2D4 USP5 WNT6 YY1 ZBTB18 ZDHHC16 ZMIZ2 ZRANB3 ZZEF1
Column: 12864_2024_10508_MOESM4_ESM.xlsx-Sheet1-Unnamed_143

Genes (128): AFG3L2 AIRE ANKLE1 ARSJ ASNS ASXL2 ATAD5 ATP12A ATP1A1 ATP1A2 ATP2A2 ATP6V1B2 ATP8B2 BBS10 BMP8B BRAF CACHD1 CAMK1G CAMKK1 CAPG CAPN11 CASR CCDC186 CCNE1 CCNK CDK5R1 CERS2 CHRNB3 CLEC4E CNGB3 CPE CREBRF DHX35 DNTT DRGX DYNC1I1 DYRK2 DZIP1 E2F5 EGFR EMX1 EMX2 EPDR1 ESR1 ETV6 FES FITM1 FOXD3 FOXE3 FOXI3 FOXO3 GATA4 GFI1 GLRX5 GPCPD1 GRIK4 GRIN3B GSPT2 GTPBP10 GUCY2C GYG1 HCLS1 HINT1 HOXC4 HRG IL18 IL33 IL6 IQGAP1 IQSEC1 IRAK3 KCNA1 KCNA5 KCNG2 KCNJ10 KCNJ11 KCNJ15 KCNK3 KDM4B KIF13A KLF14 LMO3 LRRC3C MASTL MCOLN2 MID2 MIXL1 MLXIP MMS19 MYBBP1A MYH9 MYO1E OPHN1 PCOLCE PDXDC1 PITX2 PLCE1 PRLR PTPN18 RIMS3 RNF150 ROBO1 SERPINA7 SLC25A13 SLC35D3 SLC9A6 SMARCA4 SMCR8 SNAP47 SNX27 SOD1 SPAG5 SPATA13 ST3GAL4 STAU1 TBC1D30 TNFRSF1B TREM2 TRIM63 TRIML2 TRMT11 UBE2J1 WNT7A ZBTB16 ZBTB2 ZDHHC17 ZXDC ZZZ3
Column: 12864_2024_10508_MOESM4_ESM.xlsx-Sheet1-Unnamed_144

Genes (128): ACTN4 AGBL5 AK1 APBB1 APEX1 ARSK ASS1 ASXL3 ATL1 ATP13A3 ATP1A2 ATP2A1 ATP6V0C ATP7A ATP8B3 BBS12 BMPR1A BRSK2 CAD CAMK2A CAMKK2 CAPN12 CASTOR1 CCDC50 CCNE2 CCNY CDK5R1 CDK5R2 CHKB CHRNE CLEC7A CNNM1 CPNE3 CREBZF DHX36 DOLK DUS2 DYRK1A DYTN E2F6 EED EIF2AK1 EMX2 EN1 EPS15 ESR2 EVX1 FGFR1 FOXE1 FOXF1 FOXJ1 FRMD5 FRMPD2 GATA5 GLI1 GLUD1 GPLD1 GRIN2A GTPBP1 GTPBP4 GUCY2D HAND2 HDAC4 HM13 HSPA5 IBTK IL19 IL34 IL7 IQGAP2 IQSEC2 IRAK4 KCNA10 KCNA6 KCNG3 KCNIP2 KCNJ12 KCNJ13 KCNJ16 KCNK5 KDM4C KIF13B KLF4 LMO4 MAGT1 MCOLN3 MELK MLXIP MSGN1 MTDH MTUS2 MYO1G MYOCD NANOG OSBP PLCG1 POU1F1 PRNP PTPN20 PXK RCC1 RIMS4 RNF152 RPSA SERPINB1 SLC25A14 SLC38A3 SLC9A7 SMARCA5 SNX29 SOCS2 SORL1 SPAG6 ST3GAL5 STAU2 TBC1D7 TGFB1 THG1L TRAF1 TRHDE TRIM68 TRIP12 TRMT112 UBE2K WNT7B ZBTB18 ZBTB20 ZDHHC19
Column: 12864_2024_10508_MOESM4_ESM.xlsx-Sheet1-Unnamed_145

Genes (127): AK2 APEX1 ASAH1 ASF1B ASTN2 ATL2 ATP10A ATP13A5 ATP2A1 ATP2A3 ATP6V0D1 ATP7B ATP8B4 BCKDK BMPR1B BRCC3 BTAF1 CAMK1D CAMK2B CAPN13 CARS2 CASTOR2 CCNB1 CCNG2 CCNYL1 CDKN1A CFL1 CHD4 CLCN2 CNNM2 CPT1B CREM CRKL DHX37 DPAGT1 DYRK1A ECE1 EEF2 EFHC1 EGLN1 EIF2AK2 EN1 EN2 EPS15L1 ESRRG EVX2 FGFR2 FOXE3 FOXF2 FOXJ3 FRMPD4 GAB2 GATA6 GLI2 GLYR1 GRIN2B GTPBP10 GUF1 H6PD HCK HDAC5 HES1 HMCES HSPA8 ID1 IL1A IL4 IL9 IQSEC3 JUN KCNA2 KCNAB1 KCNG4 KCNJ10 KCNJ15 KCNJ2 KCNK17 KCNK6 KDM5A KIF14 KMT2A LATS1 MCM2 MCOLN2 MCU MINK1 MSGN1 MSX1 MYC MYO1H MYSM1 NAV3 NCSTN OSBPL10 PLCG2 POU4F1 PSAP PTPN21 REG4 RIN3 RNF157 S1PR3 SERPINB10 SLC25A15 SLC4A11 SLC9A9 SMC1A SNX30 SPAST SPSB1 SRGAP2 ST3GAL6 STRAP TBC1D9 TGDS TIAM1 TPX2 TRAF4 TRIM72 TRMT13 UBE2D2 UBE2W VIPR1 WNT8A ZBTB2 ZBTB21 ZDHHC2
Column: 12864_2024_10508_MOESM4_ESM.xlsx-Sheet1-Unnamed_146

Genes (128): AK3 ARK2C ARL2BP ASAH2 ATAD2 ATL3 ATP10B ATP1A1 ATP2A3 ATP2B1 ATP6V1E1 ATP8A1 ATP9B BLK BMPR2 BRD2 BTK CAMK1G CAMK2D CAPN14 CASK CAT CCNB3 CCNI CD40LG CDKN1B CFL2 CHD8 CLCA1 CLCN3 CNNM3 CRLF1 CRX DGAT1 DHX40 DSTYK DYRK1B EEA1 EEFSEC EFHC2 EGLN3 EIF2AK3 EN2 ENO1 ERLEC1 ESYT2 ETS1 EZH2 FGFR3 FOXF1 FOXI1 FOXK1 FZD7 GADD45A GCM1 GLI3 GPD1L GRIN3A GTPBP4 HAGH HDAC7 HESX1 HIPK1 HP HSPA5 ICA1 ID4 IL20 IL6 INHBA ITSN1 KCNA3 KCNAB2 KCNH1 KCNJ13 KCNJ16 KCNJ3 KCNK4 KCNK9 KDM5B KIF16B KMT5B LAMTOR3 MAP3K5 MCM3 MCOLN3 MCUB MKNK1 MSX1 MTF1 MYO3B MYOCD NAB1 NCALD NDC1 OSBPL5 PLCH1 PPARA PTGES PTPN22 RINL SEMA7A SERPINB11 SLC25A3 SLC4A9 SLC9B2 SMC1B SNX31 SOAT2 SPSB4 ST6GAL1 STRBP STRIP1 SYNCRIP TBCK TIAM2 TPI1 TRAF5 TRIML1 TRMT2B UBE2K UBOX5 VIPR2 WNK1 WNT8B ZBTB20 ZBTB26 ZDHHC20
Column: 12864_2024_10508_MOESM4_ESM.xlsx-Sheet1-Unnamed_147

Genes (126): AK4 APBA3 ASCC3 ATAD2B ATM ATP10D ATP1A2 ATP2B1 ATP2B2 ATP8B1 ATR BCL10 BLM BOD1 BUB1 CAMK2A CAMK2G CAPN15 CAV1 CBX2 CCND1 CCNJL CCT6A CDC20B CDKN2D CHTF18 CLCA2 CLCN4 CNNM4 CORO1B CRY1 DHX58 DYRK1A E2F3 EFL1 EGFR EGR1 EIF2AK1 EIF2AK4 ELOVL1 ENO1 EOMES ETS2 F10 FERD3L FGFR4 FOXF2 FOXI2 FOXL1 FUOM GAP43 GATA6 GCM2 GPD2 GRHL1 GUF1 HCN1 HDDC2 HEYL HIF1A HIPK2 HPN HSPA8 ICA1L IGSF1 IL22 IL7 INHBB ITSN2 KCNA4 KCNB1 KCNH2 KCNJ2 KCNJ4 KCNK17 KCNK7 KCNMA1 KDM5C KIF18A L3MBTL2 LETM1 LRRK2 MAP3K6 MCM4 MCU MKNK2 MTF1 MYB MYO5A MYOD1 NAB2 NALCN NDC80 NDE1 OSBPL8 PLCH2 PPARGC1A PTH1R PTPN23 RNF152 RNF168 SERPINB12 SLC14A2 SLC25A4 SLC52A2 SLC9C1 SMC2 SNX32 ST6GAL2 STAP1 SULT2A1 SYTL2 TACO1 TERF1 TIAM2 TRIB1 TRIML2 TRIO TRMT5 UBE2O UCHL1 UMPS WNT9A ZBTB21 ZBTB33 ZDHHC21
Column: 12864_2024_10508_MOESM4_ESM.xlsx-Sheet1-Unnamed_148

Genes (127): AK5 APBB1 ASPA ATAD5 ATP10A ATP11B ATP23 ATP2B2 ATP2B3 ATP8B2 ATRX BMP2K BOD1L1 BRD8 BUB1B CAMK2B CAMK4 CAPN2 CAV2 CBX4 CCND2 CCNK CCT6B CDC42EP2 CIB1 CLCN5 CNR1 COPS5 CORO6 CRTAM CRY2 DFFB DHX8 DYRK1B E2F4 EGFL6 EML1 ENG ENPP2 EOMES EPAS1 EPHA1 ETV1 F2 FEZF1 FGGY FOXI1 FOXI3 FOXN1 G6PD GC GCH1 GFI1 GLYATL2 GPHN GRHL2 HCN2 HDHD2 HHEX HIPK3 HSPA5 HSPA9 HTRA1 IBTK IGBP1 IL24 IL9 INSL6 IQSEC1 JUN KCNA5 KCNB2 KCNH3 KCNJ3 KCNJ5 KCNK4 KCNMB1 KCNN1 KDM7A KIF18B L3MBTL3 LRIF1 LTF MAPK12 MCM6 MCUB MTOR MYB MYBL1 MYO5B NAAA NCOA1 NDEL1 NEFL ORAI2 PACSIN2 PLCL1 PPARGC1B PTH2R PTPN3 RNF169 RNF41 SERPINB2 SLC25A5 SLC33A2 SLCO1B3 SMC3 SNX33 SPP1 ST6GALNAC1 STAT3 SYTL3 TAF15 TKTL1 TPGS1 TRIB2 TRIP12 TRMT61B TSC2 UBE3A UROD USP13 VAV1 WNT9B ZBTB26 ZBTB34 ZDHHC22
Column: 12864_2024_10508_MOESM4_ESM.xlsx-Sheet1-Unnamed_149

Genes (127): AK6 ASPRV1 ATL1 ATP10B ATP11C ATP1A3 ATP2A1 ATP2B3 ATP2B4 ATP8B3 AURKB BMPR1A BSND CALCOCO1 CAMK2D CAMKK1 CAPN3 CAVIN1 CBX8 CCND3 CCNL1 CCT8 CER1 CLCN6 CNPPD1 COX6A1 CPXM1 CSF1 CSRNP1 DHX9 DNASE1L1 DYRK2 E2F5 EGFR EML4 ENO1 ENPP3 EPAS1 EPHA2 ERBB4 ESPN ETV2 F7 FIGLA FLT1 FOXI2 FOXJ1 FOXO1 GAA GCN1 GGA1 GLI1 GNPAT GPX3 GRHL3 HCN3 HELZ2 HIF1AN HSPA8 HTRA2 HUNK IFIH1 IFNAR2 IFT54 IKBKG IL25 INHBA IQSEC2 KCNA6 KCNC1 KCNH5 KCNJ4 KCNJ6 KCNK7 KCNMB2 KCNQ4 KIF19 KITLG KMT2A KNDC1 LDB1 LYAR MALT1 MCM8 MFSD2A MYBL1 MYBL2 MYLK MYO5C NBN NCOA2 NDRG1 NELFA NUDT18 ORAI3 PACSIN3 PLCL2 POPDC1 PRKCB PTPN4 RAMP1 RNF170 ROCK1 SERPINB5 SLC10A6 SLC26A1 SLCO1C1 SMC5 SNX4 SRC ST6GALNAC2 STX10 SYTL4 TARDBP TRIM37 TSR3 TYMS UBE2D2 UBE3B USB1 USP2 USP6NL VAV2 XCL1 ZBTB33 ZBTB37 ZDHHC23
Column: 12864_2024_10508_MOESM4_ESM.xlsx-Sheet1-Unnamed_150

Genes (124): AK7 ASRGL1 ATL2 ATP10D ATP12A ATP2B4 ATP2C1 ATP4A ATP8B4 AVPR1A AXL BMPR1B BTC CAMK2G CAMKK2 CAPN5 CBLN1 CCAR2 CCNK CCNY CCT8L2 CFLAR CHD4 CLCN7 CPLX1 CSF2 CSRNP3 DGKQ DICER1 DNASE2B DPP3 DYRK3 E2F6 EIF1 EML5 ENPP1 ENPP5 EPHA3 ERBB4 ERF ETV3 F9 FLI1 FLNA FLT3 FOXI3 FOXJ3 FOXO3 GANAB GCSAM GGA3 GLI2 GPX4 GSC HADHB HCN4 HIBCH HIP1 HSPA9 HTRA3 IFT27 IGBP1 IGF1R IKZF1 IL26 INHBB IQSEC3 KCNAB1 KCNC2 KCNH6 KCNJ5 KCNJ8 KCNMB3 KCNN1 KCNS1 KIF1B KMT2B LAMTOR3 LEF1 LEP MAD2L2 MAP2K2 MCM9 MMGT1 MYBL2 MYC MYLK2 MYO6 NCAPG2 NCOA3 NEDD1 NLGN3 OTOP1 PARD3 PGP PLCXD3 PRKDC PTPN5 RAMP2 RNF180 ROCK2 SERPINB7 SLC13A5 SLCO2A1 SMCHD1 SNX5 ST6GALNAC3 STX11 SYK SYTL5 TDRD7 TRIP4 TUBGCP2 UBE2K UBE3C USP25 VEGFB VPS9D1 WDR4 WNT11 ZBTB34 ZBTB46 ZDHHC24 ZNRF3
Column: 12864_2024_10508_MOESM4_ESM.xlsx-Sheet1-Unnamed_151

Genes (122): ADA2 ADPRHL1 AK8 ALS2CL ASTE1 ATL3 ATP11B ATP13A3 ATP2C1 ATP2C2 ATP7A ATP9B BBS10 BMPR2 BTK CACHD1 CAMK4 CAMKMT CAPN6 CBX1 CCNY CCNYL1 CDC34 CEBPZ CGA CHD8 CLCNKA CSF3 CTC1 CTNS DMC1 DSCC1 DYRK4 E2F7 EIF2S1 EML6 ENPEP ENPP7 EPAS1 EPHA4 ERG ETV4 FAT2 FLT4 FOS FOXJ1 FOXK1 FOXO4 GAS6 GDF3 GLE1 GLI3 GPX7 GRIFIN GSC2 HIP1R HTR3A HTRA4 IARS2 IFIH1 IFNB1 IGHMBP2 IKBKB IKZF4 IL33 INSL6 ITIH2 KBTBD13 KCNAB2 KCNC3 KCNH7 KCNJ6 KCNJ9 KCNMB4 KCNQ4 KCNS2 KIF1C L3MBTL2 LAMTOR4 LEMD3 LGALS3 MAP2K6 MDFIC METTL14 MRS2 MYC MYCN MYLK4 MYO7A NCOA4 NEIL2 NMD3 NUCLEOLIN OTOP2 PCYT1B PKLR PLCZ1 PROX1 PTPN9 RANBP6 RNF182 RPH3A SERPINB9 SLC16A3 SLC26A11 SLCO2B1 SNX7 SPAST ST6GALNAC4 STX12 TBC1D13 TBC1D2 TEX13B TUBGCP3 UBE2A UBE2O UBE3D USP7 WDR5 ZBTB37 ZBTB49 ZDHHC3
Column: 12864_2024_10508_MOESM4_ESM.xlsx-Sheet1-Unnamed_152

Genes (123): AFG2A AGAP2 AKAP5 AKAP8L ARHGEF1 ASTL ATM ATP11C ATP13A5 ATP2C2 ATP4A ATP7B ATR BBS12 BMX BTRC CAD CAMKK1 CAPN7 CARNMT1 CBX5 CCNYL1 CD109 CD1E CDC42BPA CHM CLIC4 CTCF CTHRC1 CYBRD1 DEK DNA2 E4F1 EEF2K EIF3K ENAH ENDOG ENY2 EP300 EPHA5 EPHX2 ERH ESR1 ETV5 FBLN1 FOSL1 FOXJ3 FOXL1 FOXO6 FRK GDNF GLTP GPRC5B GRHL1 GRHPR GSX1 HKDC1 HM13 HTR3B IDE IDS IFT27 IKBKE IKZF5 IL12RB2 IL34 INO80 ITIH5 KAT14 KCNB1 KCNC4 KCNH8 KCNJ8 KCNK1 KCNN2 KCNS1 KIF20A KITLG L3MBTL3 LAMTOR5 LHX2 LIMA1 MAP3K13 MED12 METTL15 MYCN MYF5 MYO7B NALCN NCOA1 NCOA6 NEK1 NIN NMNAT2 OTOP3 PHLDA1 PLD1 PLK1 PRPF6 PTPRA RELA RNF183 RPH3AL SCN1B SERPINC1 SLC25A22 SLC26A3 SLCO4A1 SNX8 ST6GALNAC5 STX16 TBC1D30 TENM1 TIA1 TUBGCP5 UBE2B UBE3A UBE4A VCL WDR82 ZBTB46 ZBTB5 ZDHHC5
Column: 12864_2024_10508_MOESM4_ESM.xlsx-Sheet1-Unnamed_153

Genes (121): AFG2B AKT3 APLP1 ARFGAP2 ARHGEF15 ATAD2 ATP10A ATP12A ATP1A1 ATP4A ATP6V1A ATP8A1 ATRX BCKDK BRAF CAMK1D CAMKK2 CAPN8 CASD1 CCDC125 CD22 CD40LG CDC42BPG CHN1 CLIC5 CLU CTCFL CUL3 DCK DNAH10 DRC11 EAF1 EGFR EIF4H ENKD1 EPHA6 EPM2A ERAP1 ERCC1 ESR1 ESR2 ETV6 FBLN2 FOSL2 FOXK1 FOXM1 FOXP1 FYN GLTPD2 GPS2 GRB14 GRHL2 GSR GTF2IRD1 HDGFL2 HEXIM2 HOGA1 HVCN1 IGHMBP2 IHH IL4 ILKAP INPP5A INSR IQGAP1 ITPR1 KAT6A KCNB2 KCND1 KCNJ1 KCNJ9 KCNK10 KCNN3 KCNS2 KIF20B LACTB2 LEP LGALS8 MARCKSL1 MED16 METTL2A MGST2 MMP12 MYF5 MYO9A MYOD1 NCOA2 NCOA7 NEK10 NIPA1 NOLC1 NUMA1 P2RX1 PHLDA2 PLD2 PLSCR1 PRRX1 PTPRB RNF187 RRAGB RTN4R SERPINE2 SLC17A3 SLC26A4 SLC34A1 SLCO5A1 SNX9 ST6GALNAC6 STX17 TBC1D7 TENM2 TIAL1 UBE2C UBE3B UBE4B VAPB VCP ZBTB2 ZBTB49 ZBTB6 ZDHHC7
Column: 12864_2024_10508_MOESM4_ESM.xlsx-Sheet1-Unnamed_154

Genes (123): ALAS1 ARHGAP35 ARHGEF1 ATAD2B ATP10B ATP13A1 ATP1A2 ATP6V1A ATP6V1B1 ATP8B1 AURKB BLK BRSK2 C3 CAMK1G CAPN9 CARS2 CASK CCDC66 CD226 CDC20B CDC7 CHN2 CLIC6 CUL4B CX3CR1 DISP2 DLGAP3 DNAH11 DRC11L EAF2 EIF2AK1 EMP2 EPB41 EPHA7 ERAP2 ERBB2 ERCC2 ESR2 ESRRG EVX1 FBLN5 FOXA2 FOXL1 FOXO1 FOXP2 GAK GPR119 GRB2 GRHL3 GSTK1 GTF3A HPGDS HSP90AB1 HYAL2 IL6 IMMP1L IMPA1 ING3 INO80 INSC INSRR IRF5 ITGAV ITPRIP KAT7 KCNC1 KCND2 KCNJ11 KCNK1 KCNK12 KCNN4 KIF21A LANCL1 LGALS3 LMAN1 LRRK2 MED17 METTL3 MLST8 MMP14 MYO1F MYO9B MYOD1 MYOG NCOA3 NCOR1 NEK11 NIPAL1 NPM1 NUSAP1 ODAD3 P2RX3 PHLDA3 PLPP2 PTPRD PTPRT RNF19A RRAGD RXRA SCN1B SERPINE3 SIK2 SLC26A5 SLC38A3 SLCO6A1 SPG7 ST8SIA2 STAM STX18 TGFBI TMEM127 TPR UBE2D4 UBE3C UBOX5 VASH2 VDAC1 WBP1L ZBTB5 ZBTB7A ZCCHC4 ZDHHC9
Column: 12864_2024_10508_MOESM4_ESM.xlsx-Sheet1-Unnamed_155

Genes (121): ABHD5 ALAS2 ARHGAP39 ARRDC3 ATAD5 ATP10D ATP13A3 ATP23 ATP6V1B1 ATP6V1B2 ATP8B2 AXL BLM BTAF1 C5 CAMK2A CAPNS1 CASK CBL CCDC88A CCDC88C CD247 CDC42EP2 CDK1 CKS2 CLPTM1L CUX1 CXADR DCPH1 DNAH12 DRC11 EBF1 EIF2AK2 ENPP1 EPB41L1 EPHB1 ERBB3 ESCO1 ESRRB ETS1 EVX2 EXO5 FBLN7 FOXB1 FOXM1 FOXO3 FOXP3 FZD5 GALK1 GPR12 GRB7 GSC GSTO1 HAND2 HPS4 HYAL2 IL7 IMMP2L ING5 INPP1 INSR IRAK2 IRS2 ITPR1 ITSN1 JADE1 KATNA1 KCNC2 KCND3 KCNJ12 KCNK10 KCNK13 KCNQ1 KIF21B LCAT LIG3 LMAN2 MCF2 MED24 METTL4 MNAT1 MPND MYOG MYOM1 NALF2 NANOG NCOA7 NCOR2 NEK2 NIPAL2 NUFIP1 OPA1 P2RX4 PICALM PLPP3 PTPRE RAD23B RNF19B RTKN RYR2 SERPING1 SLC17A3 SLC26A6 SLC4A9 SLC9D1 SPTBN4 SRCAP ST8SIA3 STAM2 STK38 STX1B THBS1 TNPO1 TRA2B UBE2J1 UBE3D UBR1 WFS1 WHAMM ZBTB6 ZBTB8A
Column: 12864_2024_10508_MOESM4_ESM.xlsx-Sheet1-Unnamed_156

Genes (120): ABHD8 ALB AS3MT ATF7IP ATP11B ATP13A5 ATP1A3 ATP2A1 ATP6V1B2 ATP7A ATP8B3 BAG3 BMP2K BTK CA9 CAMK2B CASK CBLB CCDC92 CCL21 CCT6A CD28 CDK10 CDKN1C CHML CLCF1 CNGA1 CUX2 CXCL12 CYTH3 DNAH14 DRC11L EBF2 EIF2AK3 EPB41L2 EPHB2 ERBB4 ESR1 ESRRG ETS2 EZH2 FBN1 FEN1 FLVCR1 FOXB2 FOXN1 FOXO6 FOXP4 GCK GIPR GPR31 GSC2 GSK3B HDAC1 HSD11B1 IL9 INPP4A IPO7 IQGAP1 ITGAV ITK ITPR2 ITSN2 JOSD1 KAT6A KATNAL1 KCNC3 KCNE1 KCNJ15 KCNK12 KCNK15 KCNQ3 KIF2A LIN28A LIPT2 LOXL2 MAP2K1 MAPK15 MCF2L2 MEF2A METTL5 MOB1A MYOM2 NANOG NCOR1 NEK3 NEUROD1 NIPAL3 NMI NUP153 P2RX5 PACRG PIGU PLPP4 PTPRF RB1 RNF2 RNPEP RUSC2 SCARB1 SERPINH1 SLC26A7 SLC5A1 ST8SIA4 STK38L STX2 STXBP6 TAGLN TCP1 THBS4 TNPO3 TYMS UBE2K UBE4A UBR2 VDAC1 YOD1 ZBTB7A ZC3H8 ZNF207
Column: 12864_2024_10508_MOESM4_ESM.xlsx-Sheet1-Unnamed_157

Genes (118): ABRAXAS1 ACAA1 ALDH18A1 ATG4A ATP11C ATP1A1 ATP4A ATP7A ATP7B ATP8B4 BAG4 BMPR1A BUB1 BUD23 CAB39 CAMK2D CASP1 CBR4 CCL22 CCNC CCT6B CD4 CDK12 CDKN2B CLPX CNGA2 CXCL13 CXXC1 DENND4B DEPDC5 DNAH17 EBF3 EIF2AK4 EPB41L3 EPHB1 EPHB3 ESR2 ETS1 ETV1 EXT1 FBN2 FERD3L FLVCR2 FOXC1 FOXN2 FOXP1 FOXQ1 G3BP1 GK GRAMD1A GSKIP GSX1 H6PD HDAC5 HSD17B1 INHBA INPP4B IST1 ITGB1 JAK1 KAT2B KAT6A KATNA1 KATNAL2 KCNA1 KCNC4 KCNE2 KCNJ16 KCNK13 KCNK2 KCNQ5 KDM8 KIF2B LETM1 LIN28B LPCAT3 MAP3K12 MBD2 MEF2C METTL6 MOB3C MYCBP2 MYOZ3 NCAN NEK6 NEUROD1 NEUROD2 NIPAL4 NPM1 OPTN P2RX6 PAFAH1B1 PIK3C2A PLPP5 PTPRG RBBP8 RNF214 RNPEPL1 SCTR SERPINI1 SGSM1 SLC26A8 SLC5A4 ST8SIA5 STX3 SVIL TDP2 TJP1 TOR1B TRIP11 TULP1 UBE2W UBE4B UBR3 UNK YWHAZ ZBTB8A ZEB1
Column: 12864_2024_10508_MOESM4_ESM.xlsx-Sheet1-Unnamed_158

Genes (119): ACAT1 ACTG1 ALDH1A3 ATG4C ATP12A ATP1A2 ATP7A ATP7B ATP8A1 ATP9B BBS10 BMPR1B BUB1B CAB39L CAMK2G CARM1 CASP10 CCL25 CCNB1 CCR5 CCT8 CDC27 CDK13 CDKN2C CNGA3 COLEC10 CXCL14 CXXC4 DIS3 DNAH2 DNAI7 EBF4 EIF2B3 EPB41L4A EPHB2 EPHB4 ESRRB ETS2 ETV2 EVI5L F11R FEV FKBP7 FOXD1 FOXN3 FOXP2 FOXR1 GABRA1 GK5 GPR150 GRAMD1B GSN GTF2IRD1 HADH HDAC6 HLTF HSD17B4 INHBB INPP5A ITGB3 ITPR1 JAK2 KAT7 KATNAL1 KCNA10 KCNAB1 KCND1 KCNE3 KCNJ2 KCNK2 KCNK3 KCNS3 KEL KIF12 KIF2C LMCD1 LPCAT4 MBD3 MED1 MEF2D METTL8 MFSD12 MTCP1 MYO9A MYRIP NEK7 NEUROD1 NEUROD2 NFATC2 NR0B1 ORAI2 OTUD4 P2RX7 P3H3 PDCD5 PIK3C2B PLPP7 PTPRJ RBPJ RNF217 SEC61A1 SERPINI2 SH3BP4 SLC26A9 SLC6A9 SPRTN ST8SIA6 STX4 SYT9 THTPA TJP3 TOR2A TSC2 UBOX5 UBR4 UPF3B USH1C ZC3H8 ZFHX3
Column: 12864_2024_10508_MOESM4_ESM.xlsx-Sheet1-Unnamed_159

Genes (118): ACSM3 ALKBH1 ANKRA2 ATG4D ATP13A1 ATP2A1 ATP7B ATP8A1 ATP8B1 ATRX BBS12 BMPR2 CABP2 CAMK4 CASP14 CCDC61 CCL26 CCND1 CCT8L2 CD226 CDC42 CDK14 CFLAR CIAPIN1 CNGB1 CORT CXCL16 CXXC5 DNAH3 EGR1 EPB41L4B EPHA1 EPHB6 EPS8L1 ESRRG ETV1 ETV3 FAP FARP2 FEZF1 FKBP9 FOXD2 FOXN4 FOXP3 GABPA GABRA2 GDI1 GLYCTK GPR22 GRAMD1C GTF3A HADHA HDX HSPB8 INPP5B INSL6 JAK2 JAK3 KATNAL2 KCNA2 KCND2 KCNE4 KCNJ3 KCNK3 KCNK5 KCNU1 KDM4A KIF13A KIF3A KLKB1 KNDC1 LIG4 LNPEP MACROH2A1 MBD5 MBOAT4 MED13 MGME1 MIF MIXL1 MYO9B NCALD NFATC2 NFATC3 NFE2L2 NIM1K NR0B2 ORAI3 PANX1 PCLAF PDE4B PIK3C2G PIK3R6 PKD1L2 PLPPR4 PTPRK RBX1 RNF220 SH3BP5 SIKE1 SLC19A1 SLC28A1 SLC33A2 SLC9A5 STX5 SYTL2 THOP1 TIPARP TLN1 TRAP1 TSSK1B UBR1 UBR5 UCHL1 ULK1 UTP23 ZEB1 ZFP37
Column: 12864_2024_10508_MOESM4_ESM.xlsx-Sheet1-Unnamed_160

Genes (120): ALKBH2 APBB1 ATF2 ATIC ATP13A3 ATP2A3 ATP8A1 ATP8B1 ATP8B2 ATXN7L3 BCKDK BMX CABP4 CACHD1 CAMKK1 CASP2 CCDC88A CCND3 CD247 CDC34 CDC42EP2 CDK15 CHM CNGB3 COMT COX17 CX3CL1 CXCL2 DACH1 DNAH5 EGR3 EPB41L5 EPHA2 ERAL1 ERBB2 ETV2 ETV4 EXTL2 FBLN5 FIGLA FOXD3 FOXO1 FOXP4 FSTL1 GABRA3 GATA2 GMIP GNE GRAMD2A HAND2 HAO1 HCLS1 HELT HSP90AB1 IDE INPP5D JDP2 KAT2B KCNA3 KCND3 KCNE5 KCNJ4 KCNK5 KCNK6 KCNV1 KDR KIF12 KIF13B KIF3B KITLG KNG1 LACTB LAMTOR1 MBTD1 MED20 MEIOB MKKS MLH1 MPND MSTN NAT10 NCAPG2 NCKAP1L NEB NFATC3 NFE2L2 NFIA NLK NRG1 P2RX4 PDZK1 PEX14 PEX5L PIRT PLOD3 PLPPR5 PTPRM RELA RNF25 SLC10A6 SLC28A2 SLC40A1 SLC9A8 SLIT2 SMCR8 SOD1 STX6 TLN1 TMTC2 TNN TSSK4 UBR2 UBR7 UNC13D UPF1 USP13 YBX3 ZFHX3 ZMPSTE24 ZNF140
Column: 12864_2024_10508_MOESM4_ESM.xlsx-Sheet1-Unnamed_161

Genes (118): ALKBH5 ATL1 ATP13A5 ATP2B1 ATP8B1 ATP8B2 ATP8B3 B3GAT1 BAG1 BDH2 BRAF CACNG2 CAD CAMKK2 CASP3 CBLC CCNK CCSAP CD2AP CDC42BPA CDC42SE1 CDK16 CHN1 CNNM1 COMTD1 CRLF1 CXCL8 DACH2 DNAH6 EHF EPHA3 EPS8 ERBB3 ERCC4 ETV3 ETV5 F5 FBXO4 FLI1 FLNA FOXE1 FOXO3 FOXQ1 FSTL4 GABRA4 GATA3 GRB7 GRK2 HAO2 HDAC1 HDAC4 HES1 HTR2B IDH1 INPP5F KCNA1 KCNA4 KCNA5 KCNE1 KCNF1 KCNJ5 KCNK6 KCNK9 KCNV2 KIF13A KIF14 KIF5B KIT KPNA2 LAMTOR2 LAMTOR3 LAP3 LEP MCM8 MED21 MLX MOV10 MSH4 NAMPT NAT9 NCAPD2 NCF1 NEBL NET1 NFE2L2 NFIA NFYB NRIP1 NUAK1 PANX1 PEF1 PHF6 PIEZO1 PITPNA PON1 PPP1R3D PTPRN RNF14 RNF26 SLC13A5 SLC28A3 SLPI SOAT1 SOCS4 SORL1 STX7 TLN2 TMTC3 TRPC4 TSSK6 UBR3 UHRF2 USP2 USP6NL VCP YTHDF3 ZFP37 ZNF148
Column: 12864_2024_10508_MOESM4_ESM.xlsx-Sheet1-Unnamed_162

Genes (116): ALKBH8 ATL2 ATP1A1 ATP2B2 ATP8B2 ATP8B3 ATP8B4 B3GAT2 BCL10 BLK BRSK2 CACNG3 CAMK1D CARS2 CASP8 CD300LB CD38 CDC42BPG CDC6 CDK18 CEP57 CERS1 CHN2 CNNM2 CXCL9 CYP27B1 DBX1 DNAH7 EID1 EPHA4 EPS8L1 ERBB4 ERMN ETV4 ETV6 F8 FBXW11 FOS FOXE3 FOXO4 FSTL5 GABPA GABRA6 GATA4 GNA11 GRK3 GSDMA HBE1 HDAC5 HES5 IKBKB INPP5K KCNA5 KCNAB1 KCNE2 KCNG1 KCNJ6 KCNK9 KCNMA1 KCNQ1 KIF13B KIF16B KIF5C KPNA6 KSR1 LAMTOR4 LGALS13 LGALS3 LLGL1 MADD MCMBP MED30 MIF MLXIPL MPG MUTYH NBL1 NCF2 NEXN NF1 NFIA NFIB NHLH2 NOC2L NSD1 NUAK2 OSGEP PIEZO2 PITPNB PKD1 PKP2 POLB PP2D1 PTPRN2 RAB4B RNF25 RNF38 SLC16A10 SLC29A4 SNCA SORL1 SPTBN1 STX8 TGFB1 TMTC4 TOM1L1 UBR4 USP25 UTRN VPS18 VPS4B VPS9D1 XYLT2 ZC3H11A ZNF140 ZNF202
Column: 12864_2024_10508_MOESM4_ESM.xlsx-Sheet1-Unnamed_163

Genes (113): ALOX12B ATL3 ATP1A2 ATP2B3 ATP8B3 ATP8B4 ATP9B B4GALT1 BID BLM BTAF1 CACNG4 CAMK1G CASK CBL CD3D CDC34 CDC7 CDC73 CDK19 CEP57L1 CERS2 CIT CNNM3 CSF1 DAB2IP DBX2 DNAH9 EHMT2 ELF1 EPHA5 EPS8L2 ESM1 ETNK2 ETV5 EVX1 FA2H FECH FOSL1 FOXF1 FOXO6 GABRB1 GALNT3 GATA2 GATA5 GNAT2 GRK4 GSDMB HBQ1 HDAC6 HDAC7 HES6 IKBKG ISG20 KCNA6 KCNE3 KCNG2 KCNH2 KCNJ8 KCNMA1 KCNMB1 KIAA1614 KIF14 KIF18A KIF6 KSR2 LAMTOR5 LGMN MECP2 MED4 MMS19 MRE11 MSTN NCF4 NDP NFIB NFIC NGEF NIF3L1 NOD2 NPM3 NTHL1 NUCKS1 OBSCN PCP2 PITPNM1 PKD1 PKD2 PLCB3 PNPLA1 PPA2 PRKN PTPRO REG4 RNF41 RNF6 SLC16A3 SLC2A13 SRGAP2 SRP54 SUN1 TNKS TOM1L2 TPX2 UBR5 USP7 VCAM1 VWA8 WHAMM WSB1 ZC3H12A ZNF148 ZNF217
Column: 12864_2024_10508_MOESM4_ESM.xlsx-Sheet1-Unnamed_164

Genes (116): ALOX5 ARVCF ATP10A ATP2A1 ATP2B4 ATP8B4 ATP9B ATR B4GALT4 BMP2K BOK BTK CACNG5 CAMK2A CAT CBLB CD3E CDC42 CDH2 CDK1 CDK20 CGN CHKB CKS2 CNNM4 CSF2 DCLRE1A DDX54 DNAI2 ELF3 EMG1 EPHA6 EPS8L3 ESPNL ETV6 EVX2 FAM20B FAM20C FERD3L FOSL2 FOXF2 FOXP1 GABRB2 GATA3 GATA6 GLCE GNAZ GRK5 GSDMD HDX HEPH HESX1 HIF1A IKZF3 ISG20L2 KCNAB1 KCNE4 KCNG3 KCNJ4 KCNJ9 KCNMB1 KCNMB2 KIF11 KIF16B KIF18B KIF7 LATS2 LEF1 LMLN MED12 MED6 MRM3 MTDH NAMPT NCKAP1L NENF NFIC NFKB1 NKX2-5 NLRP6 NPRL3 NRAP NUP98 PAK2 PHC1 PITPNM2 PKD2 PKD2L1 PLD3 PLEKHG2 PNPLA2 PPEF1 PPP1R3C PRNP PTPRQ RANBP1 RNF43 RXRA SLC17A6 SLC2A3 SLC32A1 SPINK1 SRP68 STOML2 SYNE2 TNKS2 TPCN1 UBR7 VCL WNK1 WRN WWP2 XPO1 ZC3H12B ZNF202 ZNF25
Column: 12864_2024_10508_MOESM4_ESM.xlsx-Sheet1-Unnamed_165

Genes (113): ALOX5AP ATP10B ATP2A3 ATP2C1 ATP9B ATR ATRX B4GALT6 BCAM BMPR1A BUB1 CALML4 CALR CAMK2B CBR3 CCNB1 CD4 CDC42BPA CDH5 CDK10 CDK5 CLPX CNR1 CPT1B CSF3 DCLRE1B DERL1 DNM2 DYNC2H1 ELF4 EPHA7 ERMN EVPL EVX1 EZH2 FAM20C FAXDC2 FBL FGFR1 FOXA2 FOXI1 FOXP2 GABRB3 GATA4 GBX1 GNPTAB GPHA2 GRK7 HAVCR1 HELT HEPHL1 HEY1 HTT IL17A KCNAB2 KCNE5 KCNG4 KCNK1 KCNMB2 KCNMB3 KHDRBS2 KHNYN KIF13B KIF18A KIF19 KIFC1 LMTK2 LNPEP MEF2A MPND MRPL44 MTF2 NBL1 NCS1 NFKB1 NFKB2 NLK NODAL NRP1 OPHN1 PAK3 PARK7 PHF1 PKD2L1 PKD2L2 PLA2G2A POLD4 PPEF2 PPIL1 PPP4R2 PTPRR RAB3IP RACGAP1 RASA3 RNF6 SAT2 SDR16C5 SLC1A5 SLC33A1 SPINK2 SSTR2 STRIP1 SYNE3 TPCN2 UGCG UHRF2 VCP WRNIP1 XPO6 ZC3H12C ZNF217 ZNF281 ZNRF1
Column: 12864_2024_10508_MOESM4_ESM.xlsx-Sheet1-Unnamed_166

Genes (110): ABCB10 ALOXE3 ATP10D ATP2B1 ATP2C2 ATRX AURKB B4GALT7 BMPR1B BUB1B CALR CAMK2D CAMK2N1 CBR4 CCND1 CD40 CD53 CDC42BPG CDK12 CDK6 COL28A1 COX6A1 CTSC DDB1 DGAT1 DHH DRG1 EIF4A2 ELF5 EPHB1 ESPNL EVX2 EZH2 FASTK FBXL19 FDXACB1 FERD3L FGFR2 FOXB1 FOXI2 FOXP3 GABRD GATA5 GBX2 GPD2 GSK3B HES1 HEY2 HGD HIP1 IBTK IL17D KCNB1 KCNF1 KCNH1 KCNK10 KCNMB3 KCNMB4 KHDRBS3 KIAA0753 KIF14 KIF18B KIF1B KRAS LRRC38 MEIS1 MLN MSH2 MTOR NDP NF1 NFKB2 NFYB NLRP3 NPPA OBSCN PACRG PAK4 PBXIP1 PHF10 PKD2L2 PKN1 PLA2G2C POLE PPM1A PPP3CC PRNP PTPRS RAD51D RALGDS RGS11 RNFT1 SEC61A2 SETD1A SFN SLC22A6 SLC34A2 SPINK5 SSTR3 SYTL2 TARDBP TULP3 UGGT1 VPS18 WBP1L XPO7 ZC3H12D ZNF25 ZNF41 ZNRF2
Column: 12864_2024_10508_MOESM4_ESM.xlsx-Sheet1-Unnamed_167

Genes (109): ABCB6 ALPK1 ATP11B ATP2B2 ATP4A ATXN7L3 AURKB AXL BARD1 BMPR2 CAMK2G CAPN3 CCND3 CCT6A CD151 CD6 CDC7 CDK13 CDK7 CDKN1A COL6A3 CPLX1 CWF19L1 DDB2 DKK1 EIF4A3 ELK3 ELOVL1 EML2 EPHB2 EVL EZH2 EZR FASTKD2 FBXL5 FEV FIBIN FOXB2 FOXI3 FOXP4 GABRE GATA6 GCM1 GSN GUCY2C HEMK1 HES5 HEYL HIBADH HIP1R IFNAR2 IL6R KCNB2 KCNG1 KCNH2 KCNK12 KCNMB4 KCNN2 KIF14 KIF19 KIF1C KIF20A LACTB2 LRRC3C MEN1 MSH3 MYC NENF NFYB NHLH1 NOTCH2 NPRL3 NPY OCRL P2RY1 PAK5 PANX1 PEX14 PKN1 PLA2G2D POLH POPDC1 PPM1B PPRC1 PSEN1 PSMG3 PTPRT RANGRF RCC2 RGS14 SETD3 SH3RF1 SIRT6 SLC22A8 SLC35A1 SPINT1 SYTL3 TAP2 TCAP TGFB2 TWF1 UGGT2 WFS1 WSB1 XPOT ZCCHC13 ZNF281 ZNF483 ZNRF3
Column: 12864_2024_10508_MOESM4_ESM.xlsx-Sheet1-Unnamed_168

Genes (109): ALPK2 ALS2CL ATAD1 ATP11C ATP2B3 ATP6V1A AXL AZU1 B3GAT1 BAZ1A BMX CAMK4 CARTPT CCNK CCT6B CD69 CDH1 CDIPT CDK14 CDK2AP1 CDK8 CLU COL7A1 CTNS CXCL12 DDX11 DKK2 EMX1 EP400 EPHB3 ESCO2 EZR F11R FAM161A FBXO11 FER FERD3L FEZF1 FICD FOXC1 FOXJ1 FOXQ1 GABRG1 GBX1 GCM2 GUCA1B GUCY2D HES6 HHEX HIF1AN HS1BP3 IGBP1 IMPA1 KCNC1 KCNG2 KCNH3 KCNK13 KCNN2 KCNN3 KIF1B KIF20A KIF20B KIZ LARS2 LTA4H MAGT1 MEOX1 MEPCE MSH6 MYOCD NHLH1 NHLH2 NODAL NPM1 NRG1 OPHN1 PAK6 PARVA PHACTR4 PLA2G4A POLK PPM1H PPY PSME4 PTPN11 PTPRU RASGRP4 REEP1 RGS16 RNF20 RYR1 SH3RF2 SIN3A SLC25A10 SLC35H1 SOAT2 SPINT2 SYTL4 TCOF1 TIMM22 TLR1 UGT1A6 VEPH1 WWP2 YOD1 ZFP36L1 ZNF41 ZNF536 ZNRF4
Column: 12864_2024_10508_MOESM4_ESM.xlsx-Sheet1-Unnamed_169

Genes (109): ALPK3 AP3M1 ATP12A ATP13A2 ATP2B4 ATP6V1B1 B3GAT2 BAG3 BAZ1B BBS10 BRAF CACHD1 CAMKK1 CASP3 CCT8 CD5L CD79B CDH24 CDK1 CDK15 CDK5RAP2 CDK9 COX17 CUL4A CXCL13 CYBRD1 DDX3X DKK3 EMX2 EPHB4 ERCC3 FAP FBXO39 FES FEV FIGLA FNTA FOXD1 FOXJ3 FOXR1 GABRG2 GBX2 GFI1 GLYATL2 HABP2 HCK HESX1 HIC2 HMOX2 HSD17B1 IKBKB INHBB KCNC2 KCNG3 KCNH5 KCNK15 KCNN3 KCNN4 KIF1C KIF20B KIF21A KSR1 LAS1L LVRN MCOLN2 METTL16 MITF MTFMT MYOD1 NHLH2 NKX2-2 NPPA NR0B1 NRG2 NRP1 PARVB PBK PDE6D PHB1 PLA2G4D PPM1J PSMC5 PTGES3 PTPRZ1 RAC1 RAG1 RCC1 REEP2 RGS18 RYR2 SACK1D SH3RF3 SIRT1 SLC25A11 SLC35D2 SNW1 SPOCK1 SYTL5 TAF10 TIAL1 TLR2 TLR6 VIL1 YWHAZ ZFP36L2 ZNF483 ZNF554 ZNRF1 ZSWIM2
Column: 12864_2024_10508_MOESM4_ESM.xlsx-Sheet1-Unnamed_170

Genes (112): ACTG1 AMDHD2 ANAPC11 ATP13A1 ATP1A3 ATP2C1 ATP6AP1 ATP6V1B2 B4GALT1 BAG4 BAZ2A BBS12 BRSK2 CAD CAMKK2 CAST CCT8L2 CD84 CDC14A CDHR5 CDK10 CDK16 CDK5RAP3 CDKL1 COX6A1 CUL7 CXCL14 DCK DKK4 EN1 EPHB6 ERCC6 FARP1 FBLN1 FBXO40 FEZF1 FGFR1 FLI1 FLT4 FOXD2 FOXK1 FOXR2 GABRG3 GCM1 GLI1 GNPAT HAUS4 HEY1 HIF1A HIPK1 HMCN1 HSD11B1 HSPA8 IL12RB2 INPP5F KCNC3 KCNG4 KCNH6 KCNK2 KCNN4 KCNQ1 KIF20A KIF21A KIT LAT LDAH LRRK1 LY6E MAP3K1 MCOLN3 METTL24 MLH1 MUS81 NAAA NKX2-2 NKX2-5 NPY NR1H2 NRG3 OCRL PARVG PDIK1L PHF2 PLA2G4E PLCB1 PPM1L PTCH2 PXYLP1 RACK1 RAD51C RAG2 REEP3 RIGI RYR3 SBF1 SGSM3 SHPRH SLC25A22 SLC30A9 SLC36A1 SPRED1 TAF12 TBC1D13 TJP2 TM2D1 TMEM158 UGT8 VILL ZNF385A ZNF536 ZNF566 ZNRF2
Column: 12864_2024_10508_MOESM4_ESM.xlsx-Sheet1-Unnamed_171

Genes (114): ALYREF AMER1 ANKRA2 ARIH2 ATP13A3 ATP2A2 ATP2C2 ATP7A B4GALT4 BAZ2B BBS10 BCAN BRK1 BTAF1 CALN1 CAMK1D CARS2 CAV1 CDA CDC14B CDC34 CDK12 CDK18 CDK9 CDKL2 CIB2 CPAMD8 CUL9 CXCL16 DDX60 DISP2 DLG4 EN2 ERBB2 ERCC6L FBLIM1 FBN1 FECH FGFR2 FIGLA FMR1 FOS FOXD3 FOXL1 GABPA GABRP GCM2 GLI2 HADHB HDGFL3 HEY2 HIPK2 HIVEP1 HMCN2 HSD11B2 ICA1 IQGAP1 IRAK2 KCNC4 KCNH1 KCNH7 KCNK3 KCNQ1 KCNQ3 KIF20B KIF21B KPNB1 LAX1 LHPP LRRK2 LY6H MATR3 MCU MLLT10 MRM2 N4BP1 NBN NKX2-5 NKX2-6 NR1H4 NRG1 NRG4 OPHN1 PDK3 PDLIM1 PHF8 PLA2G4F PLCE1 PPP1CC PTGER1 RAD50 RAD54L2 RBBP4 REEP4 SCN10A SGPP1 SH3BP5L SIAH1 SLC26A2 SLC36A2 SMAD2 SMCR8 SPRY4 TAF5L TBC1D30 TLN2 TNPO2 TOMM20 UPP1 USP22 VPS13B ZNF554 ZNF668 ZNRF3
Column: 12864_2024_10508_MOESM4_ESM.xlsx-Sheet1-Unnamed_172

Genes (113): AMER2 APBB1 ARC ATP13A5 ATP4A ATP7B B4GALT6 BBOX1 BBS12 BCKDK BCS1L BTK CAMK1D CAMK1G CASK CAV3 CBLC CDADC1 CDC34 CDC42BPA CDC42SE2 CDK13 CDK19 CDKL3 CDKN2B CRB2 CTNND1 CXCL2 DEDD2 DMTN EGR2 ENO1 ERBB3 ERCC6L2 FABP4 FBXO5 FERMT1 FGFR3 FLI1 FNTB FOSL1 FOXE1 FOXM1 FOXP2 GABRQ GATA2 GFI1 GLIS1 HEYL HHATL HIPK3 HIVEP2 HOOK2 HPCA HSD17B1 ING2 IRF5 IZUMO3 KCND1 KCNH2 KCNH8 KCNK5 KCNQ3 KCNQ5 KIF21A KIF2A L1CAM LIPA LYN LYPD1 MBD1 MCUB MLLT3 N4BP2 NCAPG2 NDUFAF7 NKX2-6 NKX2-8 NR1I2 NRG2 NTF3 PAK2 PDLIM5 PDPK1 PIAS1 PLA2G5 PLEKHG1 PPP2CA RAG1 RB1CC1 RCC1 RITA1 S1PR2 SCN11A SGPP2 SIAH2 SLC34A1 SLC36A3 SMAD3 SMCR8 STYX SYDE2 TAF6L TBC1D7 TOMM20L TOMM70 TRADD UPP2 VPS36 ZDHHC18 ZNF566 ZNF777 ZNRF4
Column: 12864_2024_10508_MOESM4_ESM.xlsx-Sheet1-Unnamed_173

Paper: PMC11167949 (part 8 of 24)
